Gene lists read by software from the paper's tables and supplementary files (Rummagene). Names were converted to human gene symbols, whatever the organism studied; row order is not kept.

Genes (5): GNAQ, CDK4, NRAS, PTEN, BRAF
Column: vetsci-03-00007.nxml--Unnamed_0
Caption: alterations in canine malignant melanomas from human mucosal melanomas have not been fully studied (**Table 2**)  Genes altered by mutations in canine and human mucosal malignant melanomasBRAFC-KITNRASPTENGNAQCDK4

Paper: PMC5644618
